Source: Rummagene, which extracts columns of genes from supplementary tables. Genes are given as human symbols even where the study used another organism, and not in the table's order.

Genes (158): PRC1, NCAPH, KIF2C, GRID2IP, H3C13, MCM3, AKAP12, PCNA, CLSPN, CENPF, XRCC2, H3C8, MCM8, EXO1, RCAN3, NGFR, H2AC12, SLC29A4, GFRA1, MSL3B, H3C2, H2AC19, H2AC17, CHAF1A, H4C3, ISY1-RAB43, E2F8, H1-5, H1-2, PTAFR, TIGD1, H4C15, KIF11, CHAF1B, TTK, ORC1, DRAXIN, GJB5, H2BC17, ZBTB20, H2AC8, TRIP13, H2BC7, PALM2AKAP2, WDR76, CDC25A, HELLS, H2BC8, ZNF264, H2BC21, KNL1, H4C8, TOP2A, KLHL30, NCAPG, ABCC3, CDC20, H2BC18, ESCO2, H4C14, PADI3, CREB5, H2AC7, ARRDC4, DNAJC9, NDC80, MCM7, WNT4, INSIG2, MCM4, H3C7, H4C2, UHRF1, H2BC10, H2BC4, DEPDC1, H4C11, ANLN, XRCC3, MKI67, H2AX, CDH3, RFC3, KIF20A, H2AC13, H2BC13, CCNB2, SAPCD2, KIF14, H2AC18, SIPA1L2, CYP4F11, FEN1, CDKN1A, C3, CCNB1, TMEM40, H2AC4, AURKB, HMOX1, TAF11L11, HES2, H3C10, TK1, H2AC14, TRIM55, H2BC9, E2F3, POC1B-GALNT4, PLK1, PPL, SHCBP1, LY75-CD302, RRM2, H1-4, GINS2, KIF18B, PRAMEF12, FOXS1, MCM6, TUBA1B, H3C15, EGR1, MYBL2, RFPL4B, H2BC14, H2BC11, CDCA8, H1-3, H2AC11, H4C4, MAP1LC3C, GDF15, KIF4A, BDKRB2, H2AC21, ESPL1, H3C14, MCM2, YPEL2, CHAC2, TXNIP, H3Y1, ASPM, PBK, H2AC20, FLG, GRIN3B, E2F1, H3C4, CLDN16, ZNF367, H2BC26, CCNA2, EIF4E, H4C12, PSAPL1, ZSCAN4
Column: 13048_2025_1957_MOESM3_ESM.xlsx-Sheet1-Table_S3_190_differentially_expressed_genes_screened_in_olaparib-resistant_cell_lines

Paper: PMC12882456
